Gene lists read by software from the paper's tables and supplementary files (Rummagene). Names were converted to human gene symbols, whatever the organism studied; row order is not kept.

Genes (84): ADGRA2 AFF2 AGTR2 AHNAK AHNAK2 AKT1 ARID1A ARID1B ATR CACNA2D3 CBFB CDH1 CDKN2A CHD1 CLRN2 COL12A1 COL6A3 CTCF DNAH11 DNAH2 DNAH5 ERBB2 ERBB3 ESR1 FAM20C FANCC FBXW7 FGFR4 FLT3 FOXA1 GATA3 GLDC H1-2 H3C2 H3C6 HERC2 KDM3A KLF4 KMT2C KMT2D KRAS LAMA2 LAMB3 LIPI MAP2K4 MAP3K1 MAP3K13 MAPK1 MGAM MUC16 MYH9 NCOR1 NPNT PALLD PBRM1 PCDHGB4 PDE4DIP PIK3CA PIK3R1 POLE PREX2 PRKCQ PTEN PTPRD PTPRM RAD51C RBM10 ROS1 RUNX1 SF3B1 SMARCC1 SPOP STAB2 SYNE1 TBX3 TG TH TP53 TUBGCP2 USP28 USP9X XPO1 YAP1 ZNF672
Column: Table_2.xlsx-SNVs-Gene
Caption: eligible SNVs and 121 eligible indels, producing 356 and 86 derived peptides respectively ( **Supplementary Tables 2**)  The list of SNV-derived neoantigens  Click here for additional data file

Genes (13): CBFB GATA3 HERC2 MAP3K1 PIK3CA PIK3R1 PPM1D PTEN RNF43 RUNX1 TNS4 TP53 TYRP1
Column: Table_3.xlsx-Indels-Gene
Caption: After filtering, there were 617 eligible SNVs and 121 eligible indels, producing **3**  The list of indel-derived neoantigens  Click here for additional data file

Paper: PMC8978336
